Paper: PMC9581054 (part 1 of 4)
Source: Rummagene, which extracts columns of genes from supplementary tables. Genes are given as human symbols even where the study used another organism, and not in the table's order.

Column: Table2.XLSX-A_Y2H-SI_nonPathMt_edgotype-gene; Table4.XLSX-A_Y2H-SI_nonPathMt_DisCen_ddG-gene; Table4.XLSX-C_Y2H-SI_nonPathMt_RSA_ddG-gene
Caption: Click here for additional data file
Genes (495): BTBD2, SH3D19, ZSCAN25, KRT19, PPIL1, KRT20, SH2D4A, NUP58, ARIH2, KRT6B, GSTA5, ZIM2, RGS14, FERD3L, DDX39A, TAX1BP1, TRIM10, RAMAC, ARNT2, BANF2, KRT83, RNF125, MAD1L1, SNAP29, ZNF835, RARS1, TRIP13, ZNRF1, GPN2, CRTC2, NR0B2, TBX15, DEF6, EPC1, ZNF202, KRT25, ZNF263, MICALL2, ZBTB25, BCL2A1, DES, NRIP1, RNF25, ZBTB5, KRT36, CBFA2T3, FBXO2, PNO1, RHOXF2, ZKSCAN8, HGS, KRT73, ZXDC, TRAF1, PACSIN2, MTMR6, HSPA1A, TECPR1, RBPMS, TERB2, BCL2L10, AFF4, CAP2, ZNF343, CAMK2B, PRIM1, ELL2, PEX3, TRIM17, TBX22, CHMP6, DDX56, CDC23, MEOX1, ZNF394, POM121, POLE4, OTP, ZNF276, DFFA, ZNF768, HNRNPCL2, MYRIP, VENTX, RNF144A, HESX1, UBE2J2, RNF181, CTNNA3, KRT2, MSX2, ZNF260, PATZ1, BAIAP2L1, TEAD3, AIMP1, ZBTB49, NME7, ZSCAN5B, DUSP16, APPL1, PPP1R13B, KRT27, OSGEP, ZNF69, ZNF24, EYA1, KRT76, RPP30, TXK, DNAL4, KRT81, PDLIM7, DR1, PBX1, RAB3D, KRT6C, RING1, PRDM14, PDCD6, MTMR7, ARL16, STXBP5L, ZNF639, MAPK6, LPAR3, CARD9, ZNF18, ZSCAN22, MLPH, PLEKHG4, VDR, ZNF319, SIM1, ZNF165, TCF3, KRT34, WWTR1, PER2, YY1, PACSIN3, CKMT1B, POLE2, ASB15, POLE, ZNF317, ESRRB, KRT28, SRSF4, RABGGTA, HSPA6, TRIM38, BOLA1, SLC7A11, ZNF837, SH2B1, GABPB2, SEC23B, CHFR, ZBTB1, NCF2, ZNF473, MID2, LAGE3, KRT39, ZSCAN12, HOXC9, H2BC13, BIRC2, SKA3, OPRM1, HOMER3, HOXD4, PIK3R3, SKA1, IFIT1B, BFSP2, PITX1, ANKS1A, AKR7A2, NOTO, TCF24, IFT27, TNPO2, STX1A, TCF7L2, NKX1-2, PPP1CB, FFAR2, KRT74, EFS, KRT33B, FBP1, CASP9, CAMK2D, FOXH1, ZNF175, FBXL5, S100A3, PROP1, RNF126, PRKRA, NR5A1, AQP6, TRIM69, IFIT2, SNRPA, KRT75, H3-5, HSPA1L, ZBTB47, HNRNPCL1, PGGT1B, IFIT3, ZNF446, UVRAG, RASAL3, S100Z, ISG15, GTF2E1, GSTM4, PELO, ZBTB42, FSD2, FIGLA, ZFP91, FARSB, ZNF710, PARVG, CLEC2A, RPH3A, XRCC4, FBXO6, KRT40, SYTL1, GFAP, ZNF497, PYGB, SEC24D, IMPA2, S100A7A, TCF21, LIG4, GSTA2, ATF4, RNMT, RBAK, KRT31, CLEC1A, KRT82, PMF1, KRT3, EEF1B2, CDK18, ANKS4B, ZNF792, TEAD4, PGAM2, FGD2, PSMB1, TNNT1, KRT32, XRCC2, ASPSCR1, ZNF345, PER1, ZNF572, PACSIN1, ACOT12, GSC2, CNKSR1, ZNF396, HOXB9, VAV3, SLA, TSPYL1, NKX3-1, RPA1, ZNF85, HSPA1B, KRT78, PPP1R3B, ZNF629, TARS3, ZBTB24, ATF5, ISX, CDC16, UBA7, ZBTB9, PRKAR1B, ZBTB10, ZKSCAN7, ZNF76, PSMB4, STX8, GEMIN6, NUFIP1, KRT80, POLR1C, FMR1, ZNF35, BTBD1, ZNF48, TRIB3, S100A7, ASB13, ATG4B, ISL1, KRT71, KRR1, SYTL5, TRAF3, FBXO4, PSMC3, RARG, CARD10, AQP1, ZNF71, ABI3, CLK3, ZBTB12, CLOCK, KRT6A, SH3RF1, KRT77, RPS14, HUS1, PCSK5, RBSN, KCNJ15, GRAP2, PIK3CD, STX16, KRT37, FHL2, EED, FBLIM1, ZSCAN30, SEC23A, MEOX2, LRSAM1, AKR7A3, RPH3AL, OVOL2, SORBS3, SULT1C3, BYSL, TNIP1, TBX6, NUP62, KRT26, SERGEF, KRT38, MOS, PPARG, ZNF526, CAVIN3, SULT1B1, HBQ1, EXOSC5, KCNA10, AZIN2, PXN, KRT86, HSPA2, RGL3, ZNF774, SFMBT2, XIAP, CRYBB3, MTA1, ANKS6, MPP7, ZBTB32, RBM47, CTIF, ZNF329, ZSCAN32, C1QTNF6, IL16, ZBTB4, KRT72, LMNB2, CDKN1A, ZNF578, GPSM2, ZNF19, IRX6, KANK2, EPAS1, INSC, EIF3F, ZKSCAN3, KRT24, PRKAA2, KRT79, KRT1, BNIP3, EBF2, ACY3, USP18, STX2, ZNF648, RABEP1, ACTN3, STX11, PARD6B, TRIM5, BCL6, PRDM6, RNF138, ATP6V1G1, NAP1L1, TINF2, GPANK1, RAB19, STRN3, GATAD2A, PSMD9, KRT35, GSTM5, VPS26B, SULT2A1, PDHX, OTUB1, CDKN1B, ZKSCAN4, NOB1, LHX1, VGLL1, ZNF580, GLRX3, KCNA3, ZBTB48, PRKAG3, TRIM41, DPYSL5, EZH2, WDR4, ZNF264, KRT5, CRYBB2, NPM2, ZNF286A, HIC2, IRAK4, TARS1, BIRC7, TSNARE1, ZNF655, RAD23A, CRX, SRSF9, GJB2, GLMN, TRIM31, TSG101, ID3, KLHL38, CHRAC1, KLF1, KRT4, ID1, ZSCAN29, FOXD2, KRT16, TRAPPC5, STRN, BFAR, ZNF552, SYTL4, PGBD1, UBA2, HOXC5, ZNF668, VPS25, ANKRD55, ZNF426, RXRB, NPAS2, SNX18, ZNF547, RASSF1, CLEC17A, NEUROG3, MIP, ACTN2, LHX4, POU6F2, GSTM3, ZNF765, ZNF485, SHD, MEIG1

Column: Table2.XLSX-B_Y2H-SI_pathMt_edgotype-GeneSymbol; Table2.XLSX-B_Y2H-SI_pathMt_edgotype-HGNC_ID; Table4.XLSX-B_Y2H-SI_pathMt_DisCen_ddG-GeneSymbol; Table4.XLSX-B_Y2H-SI_pathMt_DisCen_ddG-HGNC_ID; Table4.XLSX-D_Y2H-SI_pathMt_RSA_ddG-GeneSymbol; and 1 more
Caption: Click here for additional data file
Genes (94): MIP, HSPB8, CDC42, NCF1, POLR1C, MAP2K2, KLF1, CRYAA, XRCC4, DES, NDUFS3, POLE, TINF2, PIK3R1, KRT16, TPM3, CSNK2A1, KRT14, SMARCB1, MAPK1, HBB, PRKAR1A, ACTN2, EYA1, NRAS, HBA1, KCNJ2, NR0B1, EBF3, ACTN1, TBX6, CCND2, IKZF1, EMD, HBG2, PRPS1, SMN1, CRYBB2, KRT25, PRKRA, SMAD4, MAT1A, KRT5, CALM1, NEFL, VCP, MAX, PYGM, ASPA, KCNA1, PPP2R5D, SHOX, GJA8, SEC23B, GMPPB, PPP1CB, RIT1, RAC2, KRT1, GFAP, GJB2, CALM3, GNAI3, SIX1, RAB27A, PCYT1A, HPRT1, KRT6A, ACTG1, HBA2, HBD, CALM2, NUBPL, PSEN1, STAMBP, GJB1, KRT6B, PPP2R1A, RRAS2, EZH2, PAX6, ACTB, MID1, FBP1, NR5A1, PIK3CD, EIF2B2, XRCC2, TNNT2, LEMD3, ACTN4, SNAP29, PPP2CA, SULT2B1

Column: Table2.XLSX-C_Lit-SI_nonPathMt_edgotype-gene
Caption: Click here for additional data file
Genes (1192): CAPN1, ATP8B4, SH2B1, MST1R, RNMT, MYBPC1, ZBTB4, PFKM, SLC15A3, KRT28, HLA-DMA, DCP1B, NES, ZNF329, H2BC13, DRD4, PSMB10, DROSHA, CHML, ABCG5, DSG1, PACSIN2, CRADD, ACKR3, HTR3C, TAX1BP1, SHC2, CHRFAM7A, LILRB2, PRKAA2, NME7, HBQ1, FKBP8, ATL2, SRSF4, PES1, ARHGAP15, UHRF1, MAPK11, PRDM14, KIR2DS4, ZKSCAN4, NEUROG3, C1QTNF8, HBEGF, RNF26, MLPH, H3C1, ATG12, CANX, GEMIN6, DPYSL5, BCORL1, DRD2, ATF4, MAP3K1, KLC4, EXOSC7, INSC, SEC23A, MEOX2, KRT6C, LILRB1, RPGRIP1, FLNA, MOS, SMARCAL1, SULT1C3, H3-5, RAI14, EME2, ECH1, KRT31, LRRC8E, ERI1, STRN, EPAS1, STK4, PPP2R3A, ANKS6, NEDD9, RANGAP1, CCL16, IL4R, MYOM2, MLLT6, ZNF319, DNAAF11, CATSPER2, ZNF264, USP18, EYA1, TNFRSF11A, KRT2, PDCD1, CCL17, PIK3CB, MYO5C, CRNKL1, MSH4, BID, IL7, RNF25, E2F5, MSH3, NUFIP1, PPP1R15B, IL20RA, C3, ACTL6A, FOXH1, MRPL44, POLR1A, ZBTB49, ZNF260, GRB14, NDUFS2, GSC2, GTF2E1, NAP1L1, HNRNPCL1, BARD1, PACSIN1, ZNF446, FGG, PSMB8, TRIB3, POLE4, IFNA21, DNMBP, RNF125, HTR4, GMNN, ULBP1, SLU7, AQP1, COPG1, RNF43, HTR2B, HEXA, TPCN2, FCGR1A, PPP2R5E, ZKSCAN3, TNFRSF10A, PCOLCE, CHRM5, TGFB1, DIS3L, TRIP13, OSGEP, FOXK2, NIPSNAP2, PLCG2, ADRA2B, MAVS, NKX3-1, CD48, MTMR7, TRPC1, ZNF445, CFH, REN, TNKS, GATAD2A, UBA7, ESR1, TECPR1, RPH3AL, ITGB5, KCNJ16, BIRC7, ORC5, SUPT16H, ZNF473, TIMM10B, FBLIM1, PRKCE, ERBB3, TUBGCP5, EIF4E1B, USP17L29, ADRA2A, C1QTNF9, RRP1, RNF138, BMP2, PLXNB1, ESYT3, ZNF286A, ASPSCR1, FBXO6, MSH6, ATP5F1B, STX16, SHARPIN, WNK1, CFI, PIDD1, IL6, AFF4, TNFSF11, TNFRSF10B, ZFYVE9, NCOA3, SNRPA, NUP133, S100A7A, INPP5B, CD80, TRIL, BMP1, TUBGCP2, FOXD4, ZNF648, GFI1, SPEN, ZNF835, BCL2L10, EXOSC5, LAGE3, CEBPD, KATNBL1, NLRP2, GTF2B, GIMAP2, AXIN1, LPAR3, ZNF276, IFIT1B, GSTM5, KRT72, AMOT, XRCC2, ETFA, HLA-G, SNUPN, TLR1, SYTL5, DHX16, PLAUR, NSMCE3, HSPA6, CFLAR, SOCS2, BFSP2, CNR2, CLNK, DNAL4, MALT1, DCC, DOT1L, EZH2, ZBTB9, P4HB, AKR7A3, ORC3, ATP5PO, RABEP1, ZNF580, NUP153, ZNF394, CYFIP1, MICAL1, DDX1, ZNF497, PNO1, MTNR1A, PSMB7, HLA-DOA, BNIP3, SH2D1B, RNF181, CEACAM1, ID1, UBE2J2, ZBTB47, KRT77, FBXO2, FBXW8, PCCA, IL2RA, ZNF175, PYGB, HLA-DRA, ILF3, ZNF48, ASB15, RNF19B, UBXN6, RMI1, MAP4K1, EGF, GABBR1, ZSCAN12, LMNB2, PARD6B, IPO13, PRIMPOL, SH2D3C, TRIM38, ZNF19, YBX3, SNX5, PTK2B, CBX8, SNAI1, ZNF343, NECTIN4, GIP, KIT, CDH5, WDR24, NTN3, TAF11, FGFR2, CRYGC, PDHX, GUCY1A1, RRP1B, RXRB, ABCD1, SIRPG, FZD6, FBXL6, MAST4, DDX39A, GSTM3, SCNN1A, NCR3LG1, PSMB4, GIPR, RICTOR, GPN2, NR5A1, FLRT3, CHRAC1, MRPL38, RASSF5, STK38, GPSM2, KCNA10, PSMD3, SAP30, BBS9, UPF2, MYO10, TAB1, UPF3A, PSMB3, HTR3D, KRT80, HTR2A, KIR2DL1, CTNNA3, ANAPC7, NFATC1, GP5, TAF5, POLE2, NHERF2, ZNF629, GDF5, IRAK4, MYLK, KRT4, DNMT1, EFS, XRCC4, KAT2B, HTR2C, HLA-F, FN1, RAB35, IRX6, TBX6, FRK, POU6F2, ALOX12B, ERCC2, POLR1C, LIG4, ZBTB24, IFIT2, PSMB1, KIR2DL3, HOMER3, STXBP5L, JAM2, TRAF3IP3, PSD, LRSAM1, CBX4, CHUK, NOB1, SHMT2, UQCRC2, CASP9, VPS33A, COL4A2, MMP9, NR1I2, OTUB1, PPP4R1, CHAF1B, KATNB1, RARG, USP17L2, IFT46, SPTLC1, UIMC1, BCL9, LRP6, CRX, TNFRSF1B, ATP6V1G1, MPHOSPH8, TRAF1, ACTR5, MKKS, IL6ST, FZD4, RGL3, HIF1AN, MRPL50, TNFRSF1A, CTDP1, SHC1, SH2B3, AQR, SCNN1G, BFAR, EXOSC9, ZHX2, EXOSC10, CDC37, RBSN, KIR2DL2, ZNF202, RHOXF2, RNF126, ARL16, DZIP3, IFT81, DLST, ZKSCAN7, SETD1A, KISS1R, OSMR, RSPO1, PHLPP1, FGA, SYTL4, SH2D4A, TNRC6A, PDCD1LG2, MSH5, STAT2, HLA-C, CLK3, SPRY2, AZIN2, CENPC, KRT86, RNF13, PPP1R15A, SKA1, MAP3K4, TRIP6, FBXW9, MLH1, PIK3R4, STING1, FHL3, CWC22, KRT27, ZBTB10, AGT, SLC7A5, TAF4, IFNGR1, NUP98, MLLT1, AP4M1, DRAXIN, RPP30, CRYBB2, PNRC1, ZXDA, PIK3R3, ZNF317, IDH3G, RPP38, ZNF655, KRT83, KBTBD8, MICA, ZNF526, MAP4K2, IFIT3, PDLIM7, SLC15A4, ZNF639, PRKDC, RAET1E, CRYBB3, RPA1, DYNC2I1, APOH, KRT26, IHH, KRT16, IFT74, EPRS1, EED, PRIM1, ZYX, PSMD9, BTBD2, MUS81, INPPL1, ITGB3, IL5RA, KRT33B, MPP7, DCUN1D3, BOLA1, RING1, ABI3, IL10RA, ACY3, NRBP1, TSG101, KIR3DL2, STX8, JDP2, GFAP, HLA-B, CFB, FIGLA, RILPL1, PLXNC1, ERBIN, ZBTB1, CDC23, FGF23, PKD2, FOXO1, POLD1, GPR39, KRT76, HSPA4, BMP4, TARS3, PSMB6, HLA-E, NCAPG, SPTLC3, CCNB2, PGAM2, TEAD4, HDAC3, EIF2S3, KRT35, XPC, TES, RAMAC, HLA-DRB1, XIAP, TEAD3, AMFR, EPHA4, DUSP16, FBXO4, FAAP24, PVR, FAM20A, S100A7, ZNF426, PIK3CD, UVRAG, GABPB2, NEK9, ARHGEF11, PACSIN3, ZNF71, TNFRSF6B, HSPA2, CKMT1B, NTSR1, MYBPC2, CCL24, ADRA2C, ERRFI1, STX11, MCM4, KRT37, FOXD4L1, ATP7B, AHSP, MRPL9, LY86, ITGA5, CDKN1A, BCL6, RPGR, RAD51B, DEPDC5, GSTM4, PRKRA, AHR, EIF3F, HSPA1A, HOXD4, UBA2, HLA-DQB1, DR1, OPRK1, NOTCH1, ATP5PF, PSMB5, CLEC1A, PRKAR1B, EIF3B, EFNA1, BYSL, TERF2IP, IL1R1, MICALL2, RNF111, ZNF263, ISG15, ZBTB42, NUP58, UQCRC1, MNT, PITX1, RASAL3, NPM2, SULT2A1, ARID1A, SMG9, IMPA2, FOXO3, ITGA2, GPANK1, SH3D19, TRPV5, AKR7A2, CDKN1B, RCOR2, STON2, RAD23A, CDK18, TNFRSF13B, ICAM1, AQP6, ORAI1, TLR3, SSTR3, POLG, SNAP29, ZNF774, CUL4A, SEC24D, EPC1, CCL11, SEPTIN9, HGF, CD2AP, PXN, KCNJ15, APPL1, FYCO1, ARRB1, TNIP1, CDK13, TAP2, COL4A1, DAPK1, TRIM31, ARHGEF19, PROP1, KBTBD7, SEC23B, HSF1, KRT3, KRT79, LRCH3, ZNF572, HSPA1L, ATF3, PPP1R13B, EP300, KLHL21, RNF144A, POU5F1, ZNF485, POLR1B, PSMC3, ACBD3, RABGGTA, TP53RK, TCF3, ARHGAP1, IRAK1, VGLL1, S100A3, EZR, ZNRF2, HNRNPCL2, SEMA4A, PCSK9, GLMN, NBR1, POLG2, DES, BBS1, PBK, HGS, HHIP, KRT39, RWDD3, CD226, CACNA1I, SFMBT2, LATS2, SDHA, NGFR, GRAP2, WNK4, ATG7, GSTA5, TTR, TNKS2, IGFBP1, NECTIN2, OXSR1, PPP1CB, NEO1, ZBTB5, KRT6B, TNRC6C, PHC2, BCL2, ADRA1D, ZSCAN30, EME1, MYO5B, EEF1B2, KRT34, NDC80, NHEJ1, CD244, PYDC2, PTPRT, PRKN, SEMA7A, PTPRN, RBM47, SENP2, ZNF24, HLA-DOB, MMP14, ZNF76, PPIL1, RASSF3, ELL2, IL22RA1, FCGR2C, CHMP6, ABL1, ZNF165, NEGR1, SMG8, KRT32, RBAK, CCL8, EPHA7, FAM20C, SMC2, GRPEL1, NEK5, TLR6, TAP1, CDC16, KRR1, PBX1, S100Z, NIFK, DDX5, TJP3, SYTL1, BCAS2, NDUFA7, SRGAP1, NCOA2, UBD, EXOSC6, FANCI, PSMD13, VDR, TNFRSF14, NOP56, STRN3, CYSLTR1, GP9, CCR5, FHL2, TBX15, MRPS18B, VENTX, MTDH, VAV3, CAVIN3, ZNF3, PDGFRB, LNX2, ABCG8, APLNR, DNAJB11, VPS16, TXK, TNFRSF11B, PIH1D1, DNAJC11, TBKBP1, SERGEF, KRT20, GLRX3, TUBB1, UBE2U, MCM5, PEX3, EHMT1, FBXL5, CCNT1, HOXB9, MSTN, TARS1, SMURF2, MTA1, MAD1L1, SFPQ, TFRC, OAZ1, PARD3, ACTN3, GIMAP7, NSL1, KIF23, DVL2, CATSPER1, HUS1, NDUFS7, UBA1, PSIP1, ZNF552, DFFA, MAP3K5, FEN1, RGS14, CAMK2B, PIAS4, KRT5, NGF, GRB10, SEH1L, LRRC32, ID3, CLOCK, HOXC9, E2F2, CRK, WDR59, PSMB9, XRCC1, LYRM4, KIR3DL1, ZNF212, PMS1, RUSC2, MCM7, AANAT, RRS1, ORC4, FAS, RALBP1, HOXC5, NEK11, BMPR1A, RPF2, KRT40, MTNR1B, GJB2, TRIM41, RERE, CDC25C, FCGRT, UBQLN4, ULK2, KRT6A, KRT71, ACTR1B, TXNDC5, TNNT1, CALML3, IL33R, EIF3CL, KRT24, ATF5, PPARA, ATXN1, MEOX1, RILP, CDT1, E2F1, UBXN8, NOVA1, GHR, BIRC2, ASAP2, IRF8, APH1A, CCNE2, KRT1, MAPKAPK2, MAPK6, CNKSR1, KCNA3, HDAC4, CYSLTR2, XCL2, ZBTB12, VPS25, MID2, SF3A2, NOM1, CCL13, CAMK2D, PGBD1, NEK1, ANXA2, ATP6V1C2, HLA-DMB, COL5A1, RAET1G, SORCS3, FANCD2, CDC50B, EXOC8, EPOR, CSF2RB, PPP1R3B, H3-4, KANK2, PMF1, FARSB, SMC4, HLA-A, MRPL18, DNAJC15, IFNA1, REV1, ATG4B, BUD13, KRT78, NUP62, WDR12, ZBTB25, PGGT1B, PIK3CA, SRSF9, VRK2, RET, ITGAX, CHFR, ZMYND8, HLA-DRB3, CDON, PRKX, CEACAM6, BCAR3, ZNF792, CDC20B, ULBP3, STX17, CAVIN2, PRKAG3, PPARG, DNAJA4, CD180, RAD1, MIP, ARFGEF1, SHC4, CD2BP2, RFX5, GLRX5, NCF2, TRIM17, TLR10, MYLK2, MAML1, TRAF3, ZKSCAN8, RPS14, KRT38, BCL2A1, HJURP, AGER, KRT19, ZNRF1, ZNF578, MPHOSPH6, LRPAP1, DDX56, SKI, MICAL3, ARIH2, RAP1GAP, SULT1B1, RAD18, RHOU, NEK2, KRT25, RIGI, MTMR12, PPP1R9A, GATB, ITGAL, CHD3, LCK, FOXD2, BTG1, KRT74, JAK2, HTR3B, TBX22, LRRC4, COX4I1, GALR1, OVOL2, KLHL25, LTBP2, ACTN2, ERCC4, KRT17, CHRM3, SCRIB, MYO19, WDR4, CNNM3, FANCM, C1QTNF9B, NAP1L3, FERD3L, EFNB3, CSF2, DYRK4, TINF2, CHM, NOTO, POLR2A, HDAC1, MICALL1, MSX2, UBE2E1, ARPC1B, KRT82, GGA2, BIRC3, FLT4, ELF2, PARVG, IL6R, NLRP1, DGCR8, ZIM2, SKA3, PEX6, GABBR2, PMS2, QRSL1, ZNF710, NME3, TNFSF14, NSMCE1, IRAK2, PTPRS, ZNF768, KRT75, F2, FOXK1, PDCD6, LHX4, CSF1R, OXTR, H2AC15, ZSCAN22, ZNF837, DLAT, STAG1, RASA1, DBN1, TNFSF10, MAP1LC3B2, CNNM2, GINS1, IFIT1, PYGO1, PABPC1, TCF7L2, STOM, RBL2, WWTR1, FFAR2, POLE, RAET1L, HIC2, CRTC2, GSPT2, BAG3, ZNF35, IL7R, PRKCQ, RAB11FIP1, HESX1, EFEMP2, NUF2, LMAN1, CHD4, SKIL, ITGB4, SRPRB, NCR3, NUCLEOLIN, CHRNA5, ULBP2, CASP7, RARS1, UQCRFS1, VAV2, MDM4, PLCG1, AIMP1, SHD, ATP5F1A, LRRC8B, TIRAP, ISX, MYRIP, XCL1, KRT81, CLIP1, RIPK3, ITGA4, IFT27, CAP2, VGLL2, CEP192, FBP1, MTMR6, RASSF1, CLGN, CBR3, KRT73, ZCCHC8, ZXDC, SHQ1, RPS6KA4, ITGB7, IL12B, TRIM33, MLKL, RAB3D, STX1A, GH1, IFT70A, ZBTB48, KLHL5, BTBD1, GSTA2, SCNN1B, PELO, ADORA2A, RAB19, IL2RB, TRAPPC5, ZNF547, VPS26B, ISL1

Column: Table2.XLSX-D_Lit-SI_pathMt_edgotype-GeneSymbol; Table2.XLSX-D_Lit-SI_pathMt_edgotype-HGNC_ID
Caption: Click here for additional data file
Genes (282): KCNJ2, KIT, TTR, ORC4, BCKDHA, MAF, KRT17, VRK1, UQCRQ, NPHP3, SIX1, TUBB2A, ETFA, SMAD4, PRKCG, APP, MTOR, STAT1, ABL1, EYA1, FGFR1, FLNA, PCCA, BRAF, CSF1R, ATP7B, KRT25, SULT2B1, GABBR2, RPGR, DDX3X, KLHL7, VHL, FOXP1, CREBBP, SERPINC1, POLR1C, MIP, BBS5, CCND2, TGFBR1, HSPB8, NOTCH1, CHD4, TINF2, PIK3CD, KRT5, DNM2, SMC3, RERE, IKZF1, MCCC2, GH1, SKI, TPM1, PEX1, C1R, STAT3, GAN, HBA1, FUS, MAX, HEXB, TRIM32, F2, RAF1, EIF2B5, SPTLC1, IKBKB, ACTN1, BCKDHB, MAFB, PRPS1, ACTG1, PCCB, NDUFS3, CDC42, INSR, SEC23B, SOD1, TUBB3, GNB1, NEFL, CNNM2, GJB1, ERCC2, MEFV, B2M, SMARCB1, MID1, DCTN1, GP9, PAFAH1B1, RAB7A, EGFR, SHH, IRF6, PSMB8, TGFBR2, KCNA1, MFN2, DES, KRT1, SMN1, RAB27A, TBL1XR1, TP53, HRAS, NDUFV1, TPM3, RB1, NUP107, GMPPB, MSH2, TNNI3, BMPR1A, EZH2, CDKN1C, MKKS, TPM2, NPC1, UBE2A, PPP2R1A, HBA2, MSN, FBLN5, NR0B1, NR5A1, PMS2, ACTB, NLRP3, EMD, ITGB4, RAC2, IL2RG, FGFR2, LRRK2, IFNGR1, MAT1A, SHOC2, FOXP3, SDHB, STK11, RET, COL4A1, FGF23, AP4M1, TIA1, SMC1A, CBL, ACTN4, WAS, RRAS2, VAPB, SOS1, NDUFS7, PKD1, PIK3CA, PAX6, LMNA, RIT1, DIABLO, PRPF3, MAP2K1, MAPK1, XRCC4, NDP, FOXC1, PPP2CA, DNAJB6, GJA8, HBB, PAX3, AGT, KRT14, PDGFB, PRKAG2, SMARCA4, ACTN2, MAP2K2, HBG2, NDUFS2, CDK13, IGF1R, NAA10, VCP, KRT6A, PYGM, DNAAF11, TUBB, NSMCE3, PDHA1, BBS1, NTRK1, EFTUD2, RNASEH2B, ATP8B1, FGA, FBP1, NDUFA2, HBD, SCNN1B, STAMBP, PPP1CB, EFEMP2, NCF1, PRKAR1A, NRAS, RAD21, GFAP, PCSK9, ZAP70, MTM1, CRYBB2, GNAI3, MEF2C, PRKRA, DHH, DKC1, OCRL, XRCC2, STXBP2, BARD1, NUBPL, BBS7, CTBP1, TNFRSF1A, MEN1, RAD51, PSEN1, KRT16, TARDBP, KRIT1, HSPB1, RPS6KA3, BTK, CRYAA, PEX6, F7, KITLG, CSNK2A1, TNNT2, POLG, TBX6, POLE, LDLR, SEPTIN9, KRT6B, FZD4, TWIST2, ITGB2, EIF2B2, EXOSC3, ITGA2B, BRCA1, TP63, FYCO1, PIK3R2, STIM1, LEMD3, MCCC1, APC, MSH6, SNAP29, RBCK1, UQCRC2, FLCN, PIK3R1, GJB2, FGFR3, PPP2R5D, ASPA, HEXA, SMARCAL1, BAG3, ABCD1, PRKN, EXOSC9, HPRT1, HJV, MLH1, TUBA1A

Column: Table4.XLSX-E_Lit-SI_nonPathMt_DisCen_ddG-gene; Table4.XLSX-G_Lit-SI_nonPathMt_RSA_ddG-gene
Caption: Click here for additional data file
Genes (1189): DBN1, ZXDA, ORC3, GLRX3, LPAR3, SULT1B1, CYSLTR1, TNFRSF11B, ZNF572, FBXL6, PRKAG3, RNF13, FGG, ATP5F1B, HIF1AN, TUBGCP5, TRIM38, PPP4R1, PPP1R13B, TARS3, HOXC9, KANK2, PIH1D1, ZNF655, ZNF329, DRAXIN, FOXK2, CHRM3, RARS1, KRT82, RNF25, EZH2, FBXW8, SCNN1B, TNKS, ZKSCAN3, AMFR, MALT1, RPH3AL, PSMB6, PELO, FOXO3, CD2AP, ZNF629, CAMK2B, PMF1, FAAP24, F2, GSPT2, CAP2, TBX22, PTPRS, SAP30, CRX, SEH1L, EIF3CL, NOM1, ARIH2, PLCG2, ZMYND8, CSF2, IL6R, EXOC8, SEMA7A, NFATC1, ATXN1, DFFA, UBA7, ZNF485, HLA-C, HTR3B, ICAM1, DZIP3, ZNF202, KRT71, UBXN8, HSF1, ZNRF2, BFAR, ZNF547, GSTA2, NR1I2, PSMD13, GABPB2, GDF5, SMG9, RNF144A, DSG1, ZNF473, TNFRSF1B, EIF3B, PRIM1, EED, RGS14, ZBTB12, NECTIN2, TNRC6C, ATP6V1C2, EPOR, UBXN6, IL10RA, SHC4, OXSR1, BYSL, MCM4, STX17, KRT73, ZNF580, TRIM33, NDC80, MYO19, NES, FAM20C, CFB, RNF125, MAP3K5, BCAS2, RANGAP1, ACTL6A, CHFR, SNRPA, ZSCAN22, MNT, VAV2, PDCD1, GINS1, CHUK, ITGB7, AQP6, FERD3L, BCL2, STX8, ULBP2, SOCS2, POLR1C, SNUPN, PPP2R5E, CRTC2, FYCO1, RPS14, PYGO1, CRYGC, DDX56, ZNRF1, SRSF9, FOXD4L1, PLCG1, GRB10, P4HB, GSTM5, DES, DDX5, EGF, PNRC1, TNFRSF14, USP17L2, GMNN, CFH, WNK1, HOMER3, LCK, ZNF263, CEBPD, CNKSR1, HTR4, ANAPC7, CCL17, HUS1, ITGA4, TLR3, RAB3D, ULBP3, GSTM3, AXIN1, KRT76, EXOSC6, CYFIP1, RGL3, UIMC1, HTR2C, KRT20, PBX1, UVRAG, KRT37, PES1, CCR5, SPRY2, UBD, ZNF837, SYTL5, APH1A, E2F1, ERCC4, TRAF1, PARVG, ZNF394, ZNF264, OAZ1, ZKSCAN7, NDUFS2, XRCC4, RUSC2, CDC16, ATP5PO, SH2B1, FBLIM1, BMP1, ATL2, ATP5PF, STON2, FANCI, LY86, HESX1, AKR7A2, PCCA, SEC24D, MYLK, ARHGEF11, IFT74, DVL2, DNAL4, SCNN1G, LRRC8B, TNFRSF1A, ZNF19, MAVS, STK38, KRT75, UQCRFS1, MAD1L1, UHRF1, MCM7, ERRFI1, HDAC1, RPF2, CEACAM1, AQP1, CLEC1A, MYO5B, OSMR, KAT2B, DAPK1, NME7, DR1, UQCRC1, SMURF2, RPS6KA4, CCL13, TNRC6A, TRIB3, MYBPC1, ACKR3, ARHGAP1, HDAC4, PIK3CA, CAPN1, ITGA2, BCAR3, RPGRIP1, RRP1B, OXTR, VPS33A, ZBTB10, PITX1, KRT1, GFI1, ABCD1, CUL4A, NLRP1, FEN1, ADRA2A, MTNR1A, BARD1, SLC7A5, TBX15, CDK13, NTSR1, FHL2, JAM2, MAP3K4, IL33R, CDC20B, HDAC3, ARPC1B, IL22RA1, EFNA1, SMC2, FIGLA, CSF2RB, BIRC7, GRB14, IL6ST, POU5F1, ITGA5, EP300, FGF23, NDUFA7, BFSP2, KRT74, CHRFAM7A, MPP7, IRF8, RXRB, MLLT6, SERGEF, RAB35, CDH5, EZR, KIT, IFIT2, KIR2DL3, BCL6, CHRAC1, MPHOSPH8, RNF138, ERBIN, SYTL1, FARSB, IFIT3, HJURP, CNNM3, NGFR, TJP3, RNF43, HLA-DRB3, RPA1, MTMR7, VGLL2, KRT3, SH2D1B, SMC4, PMS1, KRT83, TEAD4, SKIL, KRT24, IL7, POLG2, RILPL1, PACSIN3, QRSL1, TNFSF14, ATP5F1A, KRT27, ARHGEF19, DUSP16, LRSAM1, ACTN3, MLH1, IRAK4, MRPL44, KRT2, INPP5B, IFNGR1, KRT16, SNAI1, IHH, RAD51B, SMARCAL1, NCAPG, MEOX2, CNNM2, TNKS2, ADRA2C, PPP1R9A, MKKS, KBTBD7, POLD1, CDC23, FOXD4, ZNF835, RAB19, ITGAX, TSG101, CWC22, NECTIN4, RNMT, GPN2, IFT27, PBK, UBE2E1, HLA-DRB1, MTMR6, NEK9, CLK3, POU6F2, HTR3C, PRKRA, PPP2R3A, ACBD3, PSIP1, GEMIN6, UBE2J2, MICALL1, SEPTIN9, MLPH, EIF3F, CD180, MTNR1B, FBXW9, UBA1, DHX16, STAG1, AHSP, MPHOSPH6, NEK2, TRAPPC5, ZNF260, IDH3G, KRT81, TAP1, RBSN, RILP, NCOA2, C3, ZNF165, IRAK2, H2AC15, FGFR2, PRKCE, KRT79, NCR3, PVR, ZNF792, COPG1, RNF126, ISL1, FBXO2, EXOSC9, TERF2IP, GATB, ZNF48, USP17L29, RAI14, ZNF445, SSTR3, MLKL, TAB1, SULT1C3, ZNF286A, ZNF710, CCNT1, PMS2, TAF5, FAS, IFT81, ADORA2A, FHL3, ID1, ZBTB47, REN, PRKDC, SEMA4A, MCM5, TAX1BP1, GRPEL1, TLR10, VENTX, TBX6, CRYBB2, NEUROG3, KRT31, MYBPC2, PIK3CB, KLHL25, NUCLEOLIN, WDR59, TRIP13, UBE2U, GUCY1A1, STAT2, XRCC2, SPTLC1, POLE4, KIR2DL1, NRBP1, GHR, TRPC1, SKI, C1QTNF9, ACTR1B, FKBP8, HLA-E, EXOSC5, CBR3, UPF3A, DNAJB11, TFRC, TCF3, NOP56, ITGB3, TRIM17, NCR3LG1, ZSCAN12, ZNF71, KRT80, H3-5, NKX3-1, POLR1B, PIK3R3, PACSIN1, ELF2, PSD, IL6, AKR7A3, NUP58, FOXO1, NSL1, CLGN, NHEJ1, ATG12, TARS1, S100A7A, TRIM41, PPARA, STRN, KRT26, EXOSC7, VAV3, S100Z, NEGR1, SLU7, ACTN2, KIF23, PDCD6, MICAL1, HTR3D, BMPR1A, RRP1, MMP9, PLXNB1, GIMAP7, NBR1, WNK4, LILRB2, NCOA3, RCOR2, PLAUR, KRT28, CTNNA3, BTBD1, PYGB, AZIN2, SRGAP1, PDLIM7, NIFK, IFIT1B, STX1A, ZNF552, ZNF497, GP9, BMP2, NR5A1, NIPSNAP2, GH1, ORAI1, FOXD2, AHR, TXNDC5, COL5A1, MYRIP, MSH5, ITGB5, BUD13, CD2BP2, CFLAR, RAD23A, SHD, CHD3, RASAL3, CTDP1, SCRIB, CD226, TGFB1, FOXH1, GATAD2A, KLHL21, MTA1, ABL1, RBM47, ZSCAN30, FCGR2C, KCNA3, SPEN, SLC15A4, PARD3, PRKN, EME1, ARRB1, LRRC32, ATF3, EPHA4, CCL24, HSPA2, S100A3, ZBTB25, XRCC1, AANAT, EEF1B2, CAVIN2, SNAP29, TNIP1, PPARG, SHMT2, ZBTB49, RASSF1, FBXO4, ZKSCAN4, ZNF76, AGT, CHRNA5, RASSF5, TEAD3, TRIL, NEK5, MSTN, TPCN2, DIS3L, SF3A2, LMAN1, ZBTB48, CD244, HGF, ORC4, TRAF3, SHC2, PSMD3, RHOXF2, NHERF2, NTN3, SHC1, SLC15A3, KBTBD8, REV1, SH2D3C, MSH3, KIR2DL2, ZBTB9, ZBTB4, STXBP5L, HBEGF, EPRS1, STX11, CDK18, DNAAF11, CRK, EHMT1, ZNF24, ITGAL, CLOCK, MICA, MYLK2, POLE, PTPRN, APOH, MUS81, ILF3, CRNKL1, CHD4, PSMD9, PNO1, DDX39A, ZNF317, FZD6, ZNF639, ESR1, GLRX5, NME3, FBXL5, MOS, CHM, POLG, DNMBP, ARID1A, MYO10, HSPA1L, PSMB4, NUF2, GIPR, HNRNPCL1, SFPQ, IFT46, SMG8, VPS25, ULBP1, HIC2, MICAL3, EXOSC10, CALML3, ZNF343, MAP1LC3B2, MAPKAPK2, XCL1, ZNF768, XIAP, APLNR, BBS9, RASSF3, PRKAA2, LYRM4, ANXA2, KIR3DL1, NOVA1, CATSPER1, NUP62, ZNF526, ZNF319, HNRNPCL2, OSGEP, FBP1, PEX6, IL7R, POLE2, IL1R1, RARG, GP5, ZNF35, SPTLC3, CD80, ZNF212, ASAP2, PRKAR1B, PROP1, CBX4, PRDM14, RASA1, ACY3, NOB1, IL5RA, PIK3R4, MRPL50, KRT72, POLR1A, H2BC13, SUPT16H, ATF4, RWDD3, MIP, GGA2, CAVIN3, LATS2, CEP192, MTMR12, DNAJC11, KATNB1, ALOX12B, ZCCHC8, DCP1B, IPO13, PDCD1LG2, MEOX1, TES, BID, KRT86, ACTR5, IFNA1, GFAP, NAP1L3, PTK2B, KRT78, PSMB8, KRT32, EPC1, MYO5C, POLR2A, TXK, SENP2, NUP153, RAP1GAP, USP18, FANCM, OTUB1, VDR, CDT1, GJB2, DCC, NEK1, KRT35, HLA-DRA, MAP3K1, HLA-F, SULT2A1, LMNB2, CHML, RPGR, SIRPG, RBAK, ZBTB1, ARL16, TIMM10B, FN1, KCNA10, ETFA, CENPC, SH2B3, WDR4, S100A7, PABPC1, KRT17, MSH6, KRT4, CATSPER2, KRT40, MSH4, FANCD2, CBX8, RAD18, BBS1, RING1, FZD4, ATG7, ATF5, NAP1L1, CD48, ERCC2, MST1R, GIP, ZNF3, CASP9, HOXB9, MRPL9, UQCRC2, NUP98, TP53RK, DNAJA4, NEK11, LIG4, IFT70A, TAF11, FBXO6, TNFRSF10A, BTG1, MLLT1, NSMCE1, CLNK, HLA-A, DOT1L, KRT19, ADRA2B, PRIMPOL, HLA-G, ISX, MMP14, ZBTB5, KIR2DS4, HTR2B, MRPL18, ATG4B, GALR1, H3-4, HEXA, C1QTNF9B, CLIP1, MAPK11, HHIP, LRPAP1, SH3D19, SEC23A, SEC23B, DEPDC5, FRK, CCL11, NUFIP1, TNNT1, EIF2S3, RIPK3, CDC25C, BMP4, ATP6V1G1, KCNJ16, LRRC8E, RERE, PYDC2, IL2RA, HBQ1, PSMB7, TTR, PKD2, TRAF3IP3, JDP2, MYOM2, HOXD4, MAP4K2, RAET1G, IL20RA, RAD1, WWTR1, KRT25, TLR6, FFAR2, APPL1, FLRT3, SYTL4, RIGI, RSPO1, NEDD9, RICTOR, PIDD1, RMI1, SHARPIN, CCL8, GIMAP2, KRT33B, ITGB4, RABEP1, ZNF648, GRAP2, RAMAC, PHC2, PSMB1, MRPS18B, ANKS6, ECH1, VRK2, IL2RB, RPP38, PIAS4, LRCH3, CEACAM6, RBL2, MICALL2, HLA-DOB, HLA-DMA, EPHA7, CYSLTR2, NPM2, ABI3, PACSIN2, EFNB3, VGLL1, ZXDC, NLRP2, ID3, ERBB3, RRS1, BCL2A1, STOM, PIK3CD, LILRB1, IMPA2, LTBP2, NDUFS7, PFKM, HLA-DOA, IGFBP1, RNF111, DRD4, RAET1L, CRADD, GABBR2, BIRC2, EFEMP2, PDHX, AMOT, OVOL2, TUBB1, ZNF175, ULK2, SCNN1A, KCNJ15, ZBTB42, STING1, PHLPP1, DYRK4, SHQ1, PPP1R3B, YBX3, OPRK1, NEO1, ZNF446, XCL2, UBQLN4, KLC4, STX16, GABBR1, GTF2B, AFF4, NOTCH1, DROSHA, ABCG8, TNFSF11, CHRM5, KRR1, DRD2, RET, CCNB2, COL4A2, IFNA21, KRT77, MAPK6, GPANK1, HSPA4, MTDH, PGBD1, MRPL38, KLHL5, CHMP6, BCL9, ZNF426, CDKN1B, TINF2, ARFGEF1, ABCG5, PSMB10, FLNA, WDR12, MAST4, KRT6B, ZKSCAN8, PSMB9, GPSM2, AGER, KIR3DL2, TNFRSF13B, INSC, LRP6, BCL2L10, C1QTNF8, IL4R, HSPA6, SKA3, NSMCE3, HLA-B, DCUN1D3, MSX2, JAK2, PTPRT, SORCS3, GPR39, PSMB3, AIMP1, ASPSCR1, LRRC4, MID2, CDC37, SETD1A, PPP1R15A, TAP2, ATP7B, ORC5, VPS26B, ASB15, HLA-DQB1, BOLA1, CFI, KRT5, MAML1, HGS, LNX2, PSMB5, TECPR1, EFS, CKMT1B, KISS1R, TCF7L2, NUP133, GSTA5, SH2D4A, PDGFRB, CCL16, LAGE3, RFX5, PCSK9, ZNF774, CAMK2D, CCNE2, NCF2, ISG15, EME2, DLAT, UBA2, DGCR8, TNFRSF10B, TRIM31, KRT6C, CACNA1I, SRPRB, CASP7, TNFSF10, BAG3, ZHX2, DPYSL5, ERI1, SKA1, BNIP3, DNAJC15, STK4, PLXNC1, KRT39, BIRC3, HLA-DMB, PEX3, ESYT3, DNMT1, GLMN, CANX, PPP1R15B, VPS16, NOTO, HTR2A, INPPL1, CRYBB3, KRT6A, PRKCQ, FLT4, EIF4E1B, TNFRSF11A, SDHA, COL4A1, DLST, TUBGCP2, AP4M1, XPC, E2F2, RABGGTA, BTBD2, SRSF4, ADRA1D, RNF26, FOXK1, AQR, GSC2, FGA, ZNF578, H3C1, PARD6B, ZNF276, EPAS1, TRPV5, CDC50B, ATP8B4, SNX5, LHX4, KATNBL1, RPP30, CDKN1A, GSTM4, PGAM2, TAF4, CNR2, DYNC2I1, IRX6, GTF2E1, DDX1, RHOU, NGF, STRN3, RAET1E, SFMBT2, ARHGAP15, ELL2, IFIT1, MAP4K1, IRAK1, ZIM2, RNF181, PGGT1B, IL12B, PPIL1, ZBTB24, RNF19B, CHAF1B, HOXC5, PXN, ZFYVE9, HSPA1A, TLR1, PCOLCE, FCGR1A, PRKX, KRT34, UPF2, TBKBP1, E2F5, MDM4, CSF1R, TIRAP, RALBP1, TNFRSF6B, FCGRT, RAB11FIP1, BCORL1, TRIP6, COX4I1, KRT38, PSMC3, PPP1CB, FAM20A, ZYX
